Paper: PMC3591204
Source: Rummagene, which extracts columns of genes from supplementary tables. Genes are given as human symbols even where the study used another organism, and not in the table's order.

Column: BMRI2013-984523.nxml--Gene
Genes (7): HMOX1, IL6, LDHA, LDHB, SETD2, SLC2A4, TNF
